Paper: PMC10196829
Gene lists read by software from the paper's tables and supplementary files (Rummagene). Names were converted to human gene symbols, whatever the organism studied; row order is not kept.

Column: thnov13p2384s4.xlsx-Sheet1-Table_S1_Confidence_scores_for_the_ITGA2_interactome
Caption: Supplementary table 1  Click here for additional data file
Genes (65): CBL, CD28, CD80, CD86, CD9, CDH1, COL11A1, COL11A2, COL1A1, COL1A2, COL2A1, COL3A1, COL4A1, COL4A2, COL4A3, COL4A4, COL4A5, COL4A6, COL6A1, COL6A2, COL6A3, COL6A6, COL7A1, CTLA4, FN1, HGF, HSPG2, ICAM1, ICAM3, ITGA1, ITGA2, ITGA2B, ITGA3, ITGA4, ITGA5, ITGA8, ITGAD, ITGAE, ITGAL, ITGAV, ITGB1, ITGB2, ITGB3, ITGB4, ITGB5, ITGB6, ITGB7, ITGB8, LAMA1, LAMA2, LAMA3, LAMA5, LAMB1, LAMB3, LAMC1, LAMC2, LCK, MET, PTK2, PTPN11, PXN, SDC2, SDC4, SDCBP, SRC

Column: thnov13p2384s4.xlsx-Sheet1-Unnamed_1
Caption: Supplementary table 1  Click here for additional data file
Genes (62): CD80, CD86, COL11A2, COL1A2, COL2A1, COL3A1, COL4A2, COL4A3, COL4A4, COL4A5, COL4A6, COL6A1, COL6A2, COL6A3, COL6A6, CTLA4, FN1, HGF, HSPG2, ICAM1, ITGA1, ITGA2, ITGA2B, ITGA3, ITGA4, ITGA5, ITGA8, ITGAD, ITGAE, ITGAL, ITGAV, ITGB1, ITGB1BP1, ITGB2, ITGB3, ITGB4, ITGB5, ITGB6, ITGB7, ITGB8, LAMA1, LAMA2, LAMA3, LAMA5, LAMB1, LAMB3, LAMC1, LAMC2, LCK, MET, NID1, PLEC, PTK2, PTPN11, PXN, SDC2, SDC4, SDCBP, SRC, TNC, VCAM1, VTN

Column: thnov13p2384s8.xlsx-Sheet3-Unnamed_1
Caption: Supplementary table 5  Click here for additional data file
Genes (168): ACTB, ADH5, ALDH16A1, ALDH18A1, ANXA6, AP2B1, APOC3, APP, ARL8B, ASAH1, ATIC, ATP5ME, BLVRB, CCT2, CCT3, CCT4, CCT5, CDC37, CDH5, CLU, CNDP2, CNPY2, COX6C, COX7A2, CTSZ, CYSTM1, DDB1, DHCR7, DHRS7, DHX15, DIP2B, DNAJA2, DNM1L, DSTN, DYNC1H1, EEF2, EIF3L, EIF4A1, ELOC, EMC1, EMC2, ERG28, ERP29, ESYT2, EZR, FERMT3, FKBP11, FLNA, FUBP1, GBA1, GCN1, GFM1, GLOD4, HADH, HARS1, HIBADH, HIBCH, HMCN1, HNRNPA0, HNRNPK, HNRNPU, HUWE1, ISG15, ITGB2, ITGB3, ITGB4, KPRP, LAMC2, LMNB1, LRRC59, M6PR, MAGT1, MCM5, MCU, MELTF, MGST3, MLEC, MRPL22, MTCH1, MTHFD1, MTHFD2, MYADM, MYDGF, NACA, NCSTN, NDUFA10, NDUFB10, NDUFB5, NDUFS3, NME1, NME3, NOC2L, NPEPPS, NSDHL, OTUB1, PACSIN2, PAFAH1B1, PDCD6IP, PDHB, PGRMC2, PIGS, PITPNB, PLOD3, PML, POR, PPA1, PPP1CB, PRKAG1, PRKAR2A, PRPS1, PSMA2, PSMA3, PSMC6, PSMD1, PSMD12, PTGES, RAB1A, RACK1, RAN, RCC2, RNF213, RPL10A, RPL13, RPL26, RPL32, RPL4, RPL5, RPLP0, RPS2, RPS23, RPS26, RPS7, RPS8, RPSA, RUVBL1, RUVBL2, SDF4, SF3A3, SFXN3, SLC16A3, SLC25A13, SLC30A7, SLIRP, SMC4, SORD, SPCS2, SRPRB, SRSF1, SSR4, STAT1, STRAP, STT3A, STT3B, SUCLG1, SURF4, TAPBP, TARS3, TCP1, TM9SF2, TMED2, TMEM11, TMEM205, TMEM43, TMX1, TOMM40, TUBA4A, UBA6, UQCRB

Column: thnov13p2384s7.xlsx-Sheet1-Table_S4_93_IDs_in_the_SCLC-ITGB2-sig
Caption: Supplementary table 4  Click here for additional data file
Genes (92): ADAP1, AK5, ANTXR2, ARHGAP4, ARID5A, ARSJ, ATF6B, BACE2, BATF2, BIK, BMP2, CA7, CACNA1H, CACNG4, CD14, CD4, CD72, CDCP1, CFTR, CIITA, CMYA5, COL10A1, CRB3, CYP26C1, DERL3, DHTKD1, DMC1, DPP4, ECM1, ENTPD8, ESYT1, EVA1A, EYA2, F8A1, FAM131B, FGF22, FUCA1, FUOM, GATA6, GPNMB, GPR132, GPR18, GPR183, GSTO2, GSTP1, H2BC11, HES4, HOXA9, HOXC6, HS3ST1, IGF2, IP6K3, ITGB2, LAG3, LAMP3, MOXD1, MST1, MST1R, MUC13, MUC20, NCF2, NR1H3, PDE4A, PDGFRA, PIWIL2, PLAC8, PLTP, POTEF, PRR22, PSMB10, RDH16, RPS25, RPS29, SCIMP, SEMA7A, SERPIND1, SERPINF2, SH2D2A, SHOC1, SIDT2, SLC15A2, SSC5D, SUCNR1, TAT, TBC1D10C, TCF24, THEMIS2, TMEM154, TNFSF13, TRPM8, VDR, ZMAT4
